Paper: PMC4688967
Source: Rummagene, which extracts columns of genes from supplementary tables. Genes are given as human symbols even where the study used another organism, and not in the table's order.

Column: 40478_2015_Article_267.nxml--Antigen
Caption: rehydrated through descending alcohol concentrations. Endogenous peroxidase activity was blocked by incubating the slides **3**  Antibodies used for immunohistochemistryPLPHLA-DROlig2GFAPHSPB1HSPB5HSPB6HSPB8HSPB11
Genes (6): HSPB6, CRYAB, HSPB1, GFAP, HSPB8, IFT25
